Paper: PMC8783354
Source: Rummagene, which extracts columns of genes from supplementary tables. Genes are given as human symbols even where the study used another organism, and not in the table's order.

Column: JEV2-11-e12181-s001.xlsx-Abundance_2462-Gene_name
Caption: (Hartjes et al., 2020). Briefly, the whole urine sample was labelled with CD9‐Alexa647 (Table **S1**)  Supporting Information  Click here for additional data file
Genes (2301): ARHGAP27 RAB6A ANXA3 THBS1 PPP2R5E UCHL5 P4HB SLC44A2 COL18A1 RTN3 PTPN6 OAF S100A13 NCKAP1 LGALS3BP WASF2 CD9 SERPINA4 PRKCA TIMP1 ETHE1 CP BOLA2-SMG1P6 ATP6V1E1 G6PD SLC9A3 UNC13B PSMB1 SLC25A13 SH3BGRL3 RPL7 ACOX2 TAOK3 ELANE GNG12 HS6ST2 PGAM1 PAICS SLC4A4 RAB8B FKBP1A CDH1 LGALS1 NOP2 RPS16 RPLP0 PDE10A OTUB1 MARCKSL1 TUB CIB1 ROCK1 RAC1 RPL4 SOD1 MYO5A SERPINB1 DNM1 JCHAIN CHMP4B DNAJC7 KRT5 CLDN19 NDRG1 CD300A CANT1 ATP6V1B1 B4GALT1 FCN2 TAOK1 BABAM1 CAPZA1 LXN SNX12 CTSC UGGT1 ABCB6 PLCD1 HYOU1 BGN H2BC26 CHMP2A ACTC1 KRT82 SH3BP4 CPNE5 RPS23 ARHGDIB LOC102724159 RFTN1 UCHL3 ANTXR1 ITGB2 TWF1 SERPINF2 ECM1 STK17B SHBG GLO1 DST EPHX2 NTN4 SEC11A CEACAM5 SEMG1 WDR1 PSMA1 ALDOA S100A16 SLC25A5 HNRNPU TGM4 ARHGAP29 FXYD2 ALDH1B1 BAG6 ALPL HPX VPS35 GGT6 BCAS1 CRP CFHR1 SYNE1 NCAM2 RAB21 CSNK2A1 CD101 DPP4 CUL3 PPP2R2B ARFGAP2 UPF1 ICAM1 SERPINB6 PTPRG ECH1 SPARCL1 CCNYL1 LTA4H UBA1 HMCN1 SERPINB5 VNN1 TGFBI ASPA AAK1 COCH SERPINA5 SETSIP PDXK ABHD14A-ACY1 A1BG UEVLD GRHPR UBA6 PFDN5 DNAJC5 HSPA4 KRT16 HNRNPAB GPR155 KLKB1 ANXA4 A2M STARD10 KRAS CYFIP1 CGN TRAP1 COL4A2 C5 RPA1 PALS1 SLC29A1 CNDP2 HP1BP3 NPHS2 SH3GLB1 PRDX6 QPRT RPL9 PYCARD MGAT5 SERPINB3 NIBAN1 AHCY CRKL LAMTOR2 SORD GLIPR2 TMPRSS11D PLLP STX12 MVB12B RAB29 H1-0 NT5C BRAF MSH2 HPGD IFITM3 UBE2NL ACTR1A PDCD11 HNRNPH3 RAB17 FUCA2 LY6D ALDH1A3 NHERF2 KL RHOF SUCLA2 SFRP1 UGDH CPNE1 PROS1 ILK EIF3B ENAH CHMP5 NSF PSMD4 CYRIB TGFBR3 FAM151A CAPN7 ITGA3 MFSD12 RRAGD UGP2 NTM MUC5AC PDIA4 ENG CA2 RPS11 SORL1 COPZ1 EPB41L1 SMIM24 RNF25 DNAJA2 MRI1 FLII TTR COL12A1 GC CAD APCS BDH2 CKAP4 YARS1 DCTN1 AKAP12 FETUB SELENOP AGT MANBA CD99 PIP4K2A S100P DDAH2 GNG7 DCPS ACP2 C1RL ZG16B SLC1A5 AP3M2 EIF2B5 EXOC1 TOP2A MTHFD1 TUBA1C NCCRP1 MUC6 DNM3 SPAG9 MXRA5 UBE2S GALK2 ABRAXAS2 PSMB3 CAPZA2 SGSH ME1 MAPRE2 NACA TMEM106B ATP2A2 ATP5F1C PPP1CC LAMP2 EEF1A1 RYR3 SUN2 PPIF GAS6 COPG2 IKBKB CARM1 MSN BAX ACOT7 KRT18 PLP2 CRIM1 GAA AGR2 UTP18 FLOT2 TMED4 STEAP2 WARS1 PRKCD ATP1B1 NAPRT DNAJA1 FBN1 USP14 GBE1 TNFAIP8 CORO1B USP15 ERO1A ALB UBR4 ST14 MKI67 SYNCRIP BCAP31 KLK13 CARMIL1 RCC1 DAG1 NT5E SERINC3 NSUN2 PLPPR1 HBG1 DDOST DKK3 ADH5 SOD2 DDB1 AGPS PSMA4 QSOX1 PCMT1 ATP13A3 EIF3L SLC12A3 AOX1 ATP6V0C FAH EPCAM EPS8L2 MYH10 TBCB PTER CYB5A PSMD11 SEC23B SNX5 PILRA SLC4A1 CD59 RRM2B NDRG3 ACE2 DERA INPP5A ATP6V1D EIF4A1 PRUNE2 GSTT1 FCGR2C PROM1 FCN3 SLC22A12 ACP3 FCER1G NPM1 RPS8 HADHA FABP3 ATP6AP2 GBP2 DNASE1L1 CEACAM1 UNC45B STK26 GDPD3 TXNDC5 PRKACB NONO PSMA7 EIF6 PLCL2 SLC15A4 RPL10 TLR2 RAPH1 EPS8L1 PCDH12 ITGAV RO60 FRK CZIB CDH15 GNPTG PCBD1 ARCN1 PLEC GALNT7 APOB LZTS3 EIF4G2 ATP6V0D1 DSG1 SPHKAP SUSD2 CTSB RBMXL3 SNX9 LCP1 APEH GOT1 C8A MYL12A LYPLA1 SLC2A5 MAN2C1 ADK SEPTIN6 TSPAN3 NRP1 ACADM NT5C2 FGA CAPZB PSMD3 C4BPB MLEC SMU1 CDH13 GPI CBR1 GNAI1 CCT3 PFN2 PKM POSTN ARF4 COPB1 GDI2 ENPP6 RPN2 RRM2 PSMB8 SERPINA6 PSMB5 TRIM25 GART SELENBP1 APOH MATR3 NEU1 TTC38 ECE1 KRT6B AFM CSRP1 SDCBP RNASE6 DNAJB11 TMSB4X POLR2H TOP2B GALK1 WDR87 LIN7A HMGN2 PSMA3 IPO7 PI16 GPRC5A RALY CHMP1A COL6A1 SELENOF CDH16 SLC22A4 USO1 FUCA1 AKAP7 DSC2 LGALS3 CD300LF DHRS7 CUL4A S100A6 SEPTIN9 SSH3 PRKAR2A BST1 MYO5C XPO1 CD14 PLCG2 SBDS LMAN1 CPNE8 CSF1 TRHDE CFL1 NPEPPS LAMA2 FH C11orf52 ACTBL2 CDC50A ADGRG6 ARPP19 AP2M1 ATP6V1G1 SERINC5 ACAP1 H1-10 TMEM179B SERPINB10 SLC2A12 ADIRF TBCA SPAST RAP1B TST HK3 KNG1 SCAMP3 FNBP1 ORM1 DNM2 GSTO1 CALB1 NOMO1 SDCBP2 ITGA1 HLA-A VDAC1 TPT1 WBP2 RAB1B ENPEP GOLPH3 TAGLN2 FSIP2 SNRNP200 SLC15A2 CDH19 B3GNT8 SFN RAB3C RAB19 CNDP1 CNP PDCD10 PPP3CB DNPEP FDPS SCAMP2 RPS12 ARL3 SMO GDA PSMA5 LCN2 RPS18 ANXA9 SNU13 CDH11 MSRA ITGAM GSTM1 ACO1 MAP4 S100A8 UQCRC2 RTN4 ITGA2 UFM1 CKAP5 SMPD1 POF1B PTX3 JAK1 HBA1 CD63 ARHGAP18 EML2 RABGGTA NECTIN2 TXN CYSRT1 IGF2R PDE8A SUGT1 GRK2 GPC4 SLC17A5 ATP6V0A4 RAB13 SEMA4A ARPC2 PIP PRPSAP1 MFGE8 GSN CAB39L TJP1 AP1G1 PDLIM5 SEC31A HBA2 POLR1C NPR3 LYNX1 XRCC5 PON1 ALDH3A2 GDI1 CDC50B CLC CCT2 H2BC11 TSTD1 ALDH7A1 ERAP1 UBE2K SECTM1 RALA MYOC RRBP1 GBP3 HSDL2 PFAS FIS1 AK1 APOA4 TALDO1 FZD6 LSR PPA1 ARPC1A H2AZ1 DENND4C RPL12 SCPEP1 HOMER3 PRRC2A PTBP1 PSMA2 HNRNPA3 CALR ATP2B1 FLG SRI NSFL1C VDAC2 DNAJB2 RPS3A H4C1 SMIM22 PCDHA6 MMP8 RAB3B PRDX5 ARPC3 IPO5 ABCB1 FAT4 VTCN1 LAMA3 MADD PPP1R7 STAM LMAN2 MACROH2A1 PEDS1-UBE2V1 LMNB1 RPL13 ATP6V1H CFAP20 PKP1 SPN SLC26A6 BZW1 SQOR GPX1 GCN1 YWHAB RPLP2 KRT14 HECTD3 REG1A ABI3BP TXNRD1 PSMD1 FABP4 CHIT1 PSMC5 C8B FABP1 ANXA13 ETFA PSMC4 GLUD1 KARS1 C1S IFI30 MYADM LAP3 DPYS ATP6AP1 FTCD CDH3 ISLR THOP1 MAN2B2 GNAZ CR1 LDHA PDIA3 PPBP KRT9 SYT7 CFD TGM1 FNBP1L NBEAL2 PRPF8 TMEM192 CEP104 GFUS F2 DBNL PADI4 ZNRF2 BCHE SULT1A1 COL6A3 SRRM2 NRAS GALM CAPS SI GNPDA1 AZGP1 LDHB RNF41 KIRREL1 DDX1 ARHGDIA TCN1 MFSD8 GLUL HNRNPA0 GSK3A THY1 SNX27 NEDD4L VWF RALB STX3 FERMT3 BTD LSM3 COX4I1 ELOB TUBB4B PPP2R1A COPB2 MIF DBH RAB4A TSPAN6 EEF1D CD47 C1orf116 MAN1C1 MDH2 VAMP8 PRMT1 ERLIN1 XRN2 FNTA TMEM106A VPS13C CKB NHSL3 HTATIP2 CPB2 TNPO3 DENND2D GNA15 KRT2 HYAL1 ARFGEF1 SERPINA7 SHMT1 HSP90AA1 KTN1 NFKB1 SERPINC1 CMBL CRK ANO6 CNTN1 SFPQ SYTL4 MTPN RNPEP SNRPA SERINC1 MYOF SH3BGRL EFTUD2 ALDH3B1 F10 GYG1 GALNT18 UBE4A SLC25A3 APAF1 LMNA ANXA1 RAP1GDS1 PLXNB2 PROZ PSMD2 SMPDL3B PPIC HNRNPH1 PDAP1 AIFM1 FOLH1 TACSTD2 RPSA AP1S1 CYBA AGTRAP ST13 SNAP23 GMPR2 CLIC5 ITIH3 UPK3BL1 RHOB UNC45A FSTL1 RPL8 CC2D1B PAFAH1B3 GATM EFEMP1 NUMA1 OGFOD3 CHMP3 VARS1 COMP PLEK TOM1L1 SPP2 DPP7 PAK2 MET CCT7 CRBN NHERF1 MASP2 GGT1 ATP5MC2 RAB5C HNRNPM TOR1AIP1 RPS7 ENDOD1 DNPH1 PEBP4 IDH3B GGH SLC22A5 CD38 CORO1A A2ML1 KHSRP HSPD1 RAB43 GSS SERPINB13 MYO1F RPL31 ALDOB HEXB RBBP7 C8G ATP8B1 PADI2 SIAE GNS LAMB1 ATG7 SLC35F6 ANPEP ARPC5 CRABP2 TNPO1 KLK6 RPS29 TLN1 EPRS1 POLR2C TNIP3 TMED9 HEXA SLC22A6 CLDN3 GIPC1 HPD SLK ARG1 CDH2 SERPINB2 ACAA1 EXOSC5 DDT GSTP1 RPS9 CBL NQO2 GK C5AR1 PSMC6 RAB25 ATXN10 ORM2 ANXA10 AMY2A CD177 IST1 ASNS MYO1B PCDH1 ATP1A1 CST3 PPIA PSMB10 FBLN5 FKBP4 PSCA PRMT5 COTL1 SPON2 AZU1 TAX1BP3 GPD1 VPS36 FAM107B SERPINH1 HNMT FGB PRKCSH BSN KRT1 SCARB2 SWAP70 RAB14 C4BPA YES1 MGAM TMBIM1 ANGPTL6 CCT5 PLSCR1 VPS4A API5 ART3 CHMP2B COLEC11 STRAP EIF2A TCP1 NF2 FGR VTA1 LRRK2 AOC1 NCF2 RPL15 COASY PRKAG1 HLA-DRB1 ADGRG1 GANAB S100A10 HNRNPA1 VPS25 HNRNPR STOM LRP2 CHURC1-FNTB STK10 DYSF PREP SAMM50 DNAJB1 DIP2B RANBP1 BPGM ATIC RPS25 LYN SDF4 NCKAP1L ARRDC1 CRISPLD2 SIGLEC5 PARP1 MTAP RP2 RGS19 DUSP3 ATP6V1F RBM39 RPL21 NUP155 PTPRJ PLBD2 TMPRSS2 TK1 SIRPA SF3B1 HLA-E PGM3 TXNDC17 GZMM FSCN1 SRSF5 SRP14 FAM81B RAB11FIP5 SLC22A2 ACOX3 RPL5 AKR1C3 ARF3 OSTF1 SIRPB1 PGC ACSL4 PA2G4 PGCKA1 RPL13A ATP1B3 SLC13A2 TSPAN8 MCM4 GLG1 EFNB1 SKIC2 HLA-C GMFG CTSD ALDH9A1 PATJ OGN C6orf132 ALDOC EIF4G1 QPCT S100A12 TCOF1 MVP HSPA5 PRDX2 TOGARAM1 STEAP4 SLC13A3 ATP2B4 LAMA5 PLG NAP1L1 PTGR2 BASP1 SERPINA10 HERC4 RAB27B CEACAM7 ARSA RNASE2 APOD IL1RAP TOR1AIP2 PGA4 GP2 SLC39A1 STK24 ACADVL SPINT2 SVIP PACS1 OXSR1 SLC12A2 RTRAF HBB MCAM PYGL RAB27A GLOD4 FCGR3A GRB14 LPA COL14A1 CTSZ MME IDH2 HSPA2 SRPRA AP2A1 KIF12 ERBIN PSMB4 DECR1 GIMAP4 MAN2B1 BIRC6 CLDN2 TGM2 SLC5A12 PFN1 UBL3 PTK7 RETN DPYD RPS27A PRSS1 PDCD5 GNA11 CSK BSG VILL GM2A SEC22B PIP4K2B LMNB2 CSNK1G1 MAIP1 CTTN DDX21 CLTC FBL KRT7 RPL39 VAT1 XPNPEP2 PELI1 FGL2 PSMB9 EIF3F MITD1 KRT77 PSMC2 PTK2B ZNF219 ART4 STRA6 LANCL2 AMPD3 IMPACT SSRP1 CDHR2 CRYM FMNL1 MUC13 DSG2 NDUFA6 KRT80 PAPPA2 PTTG1IP IMPA2 PSAT1 LIMA1 DAP RAB7A SLC3A1 GNAI3 VCP PABPC1 F5 TRIM38 PARK7 ILF3 ZDHHC1 ALYREF RPS10 U2AF2 CTSG MVB12A APOA2 PGLS ACP1 PCBP1 RRM1 CAPG NIF3L1 MIA3 FAM131B GPNMB ACOT13 PLPP1 SYTL2 RAPGEF3 KIF5B CAP1 DHX9 KRT36 SLC11A2 CRYL1 MMP1 CNN2 BPI GSTA1 SLC26A4 CYBB LONRF3 NAGLU RPS28 H1-5 PSMB6 PHB1 XRCC6 MYG1 H6PD STMN1 PLS3 FLNB IFNAR2 YWHAZ DCTPP1 BIN1 EEF1G KRT74 HSPE1 PLOD3 TNC SNX18 MPI ARHGAP30 STXBP1 MVD GUCD1 PFKP SEC24C GNAQ PRDX1 SLC6A19 NID1 MAGOHB DSP STXBP2 NHLRC3 GALC NADSYN1 HNRNPK CSTA ACTB RPS3 OLFM1 EHD3 ROBO4 APOL1 AKR1C1 TNXB PTGDS UMOD CTBS CPSF6 PGLYRP2 PPID LST1 MYO1E PGD GIPC2 DMD PODXL LAMC2 PTMS NUCB1 AHNAK RPS24 BHMT IMMT PTGES3 HEBP2 PKP3 HIP1R DSG3 PNP CD82 COPS2 IL1RN CD2AP RHPN2 UCHL1 DMBT1 ITIH2 SYTL1 PRPF40A ALAD WDFY1 BTN2A1 AIFM2 CPPED1 MYL6 H2BC15 MARCKS HNRNPF CAPRIN1 SEPTIN7 RAB5A APOA1 PROM2 ATP6V0A1 PRKACA ACE RACK1 RPL35A GNG5 CPE NAGK ADD3 PLEKHA1 ACTN4 RARS1 APPL1 HSP90AB1 ARSF AP2B1 OSCAR HSD17B10 EML4 PDZK1 MAT2A TBC1D10A SLC3A2 CDHR5 VIL1 FBLN1 APMAP CTNNA1 PFKL RAB11B EPX CDSN KLK1 TFG AGRN TIPE2 GFM1 STARD3NL PRSS8 VCAN RPS26 ECPAS PLIN3 VPS4B NCK2 PLOD1 CDH23 EIF2AK2 DNM1L DDX3X CRYZ ALDH1A1 AMY1A HSD17B12 PYCR1 SNCG ACTR2 COPG1 BRPF1 FARSA CHI3L1 FAM20C CSTB SLC47A1 PTPA RDX PSMD12 PSMB7 DYNC1I2 SPART DYNC1LI1 ADIPOQ PSME1 TRIM47 VWA1 ACTN1 LUC7L2 ABCC4 ITGB4 ATP5F1B SLC16A1 ELMO2 LGALS8 SMARCA5 KCNAB2 C3 NIT1 H2BC13 SDC4 IGLL1 ANXA6 CRTAC1 PAFAH1B2 RNH1 CST6 TPP2 RAB10 PCYOX1 FUBP1 SLC44A1 PHACTR4 HMGA1 ENO1 RAB11FIP1 NAT10 HDAC2 EXOSC9 BAIAP2L1 HSPH1 SERPIND1 CFHR5 ARPC4 XAB2 PCOLCE CPN1 HNRNPUL1 CORO1C MCEMP1 GET3 ERP44 PTGFRN YWHAQ SF3A1 MYDGF DYNC2H1 PMM2 QDPR ARSB DOP1B ULK3 MUC4 IGFALS CD44 PIP4P1 F13B F9 TUBB2A LGALS9 TMED2 HK1 PPP2CB OXER1 CEL MAP1B SHMT2 SPTBN2 LRRC15 ANXA5 EIF5A NAPA ELMO1 LHPP CAPN5 VIM HRAS ZC3HAV1 PCBP2 LCAT PPP2R5A LENG8 SEC24D RPL6 SCAMP4 BBOX1 RAB22A BLVRB FMN1 CSE1L SF3B3 ACO2 RAB1A PSMD8 UBA7 SLC7A8 ADRM1 ATP6V1A MYO1D KCTD3 TBC1D24 HDHD2 CLRN3 ALDH1L1 LYZ RPL23A HLA-DRA PRCP PAWR DLD RPL28 SLC2A1 VCL SLC36A2 ACY1 ITGB3 PDGFRB TSPAN14 PTPRC LRBA NUCLEOLIN GYS1 FPR1 PACSIN2 ANXA2 PFDN2 S100A4 CPVL RAB8A DARS1 IMPDH2 DYNC1H1 C7 CUTA MYBBP1A SLC5A8 SPTAN1 ANKFY1 NAMPT HGFAC SLC5A1 VPS28 S100A7 HABP2 WWP2 VTN SPTBN1 ANXA11 MSLN ERP29 MFSD1 CDC42 JUP ABI1 CHD3 CCDC88B TARDBP CPXM2 CYCS TNFAIP2 WASHC2C ADGRE3 TREH TPM1 ALOX5 GNA13 RALGAPA2 RAC2 PDCD6 XPNPEP1 F11R RHCG GBA1 AKR1B1 LRRC57 KDM5D GMDS FLOT1 LAMTOR3 CLTA FFAR2 MOB2 PPL MMP9 TUBB ARF6 CPNE2 ITLN2 EIF3E PIR DDX17 PDZK1IP1 FARSB STAMBP NAGA SNRPB LFNG KHDRBS1 PCYT2 CYBRD1 BZW2 RUVBL2 PANK4 DDAH1 OAT ARL13B MNDA CLIC1 RAB3D CCDC50 FAT2 NCSTN HPRT1 CD151 ABHD10 ASS1 PLA2G15 LYPLA2 TUFM RPS2 PARD6B RPL18 DIAPH1 PSMB2 LMBRD1 RNASE7 LAMC1 MMP7 ANXA7 HSPE1-MOB4 TUBA4A CANX PEF1 SDC1 GMPPA DLST MDH1 TOM1L2 VNN2 UBTD2 DPYSL2 DDX6 DNAH2 PSMD7 CDC42SE2 CAST EFHD2 PLTP MELTF PIGR MYH9 AXL ARPC5L MLPH BRIX1 TPM3 HSD17B4 INPP5D VCAM1 VPS29 PITPNA YBX1 EIF4B SLC22A13 PCDHGC3 SEH1L AKR7A3 HSPG2 ITM2B GNAI2 CAMK2G CPM NPTN GPRC5B TRIM28 FCGBP PPP5C F12 BPIFB1 SNRPE LNPEP CCT8 PAK4 S100A9 NECAB2 UQCRB AGL MBP TYMP TRAPPC3 NIT2 VASP GRB2 SERPING1 AQP2 MEGF8 TRIOBP GMFB YWHAH RPL10A ITIH1 PKLR SLC39A8 HMGB1 LRG1 GLRX CRB3 TGM3 SNX2 SMARCE1 MAP1S HLA-DMB PLAA TFRC MBL2 UPK3B MAN1A1 ALG1 LAIR1 RPS17 HSPB1 ATP6V1C2 MCM3 BHMT2 UPK1B PTPRS SERPINB4 LAMTOR1 PRKG2 POTEJ EIF3A PHB2 EXOC4 HRNR CASP14 HMGB2 SLC12A9 SFXN1 HSPA9 IQGAP1 PACSIN3 LYVE1 MRPS28 IGLL5 C1QTNF5 HGD SUMF1 CHMP6 DPT GP1BA PSAP FN1 APOC3 KPNB1 GSTM3 C2 AHCYL2 PVR SERPINF1 NPC1 TRA2B VPS37D ATRN RBM8A FREM2 RPL32 PRKCH EGF MASP1 ZNF648 GSR FBXO40 SF1 NINL SLCO4C1 USP9X UBAP2L CAND1 VAMP3 C4A SLC1A1 SYK PEBP1 MYH14 CARHSP1 KRT75 LAMP1 C1QBP MAP6D1 GPS1 GPX4 AIF1L SSB PRNP SLC5A10 EPS8 SLC44A4 ICAM3 GCA LASP1 CALM2 LTF RAP1A RRAS FBP1 TKFC C1R DDC DBI KPRP SCARB1 CILP2 EIF3H LSM12 ALPI PLD3 PCK1 LRRC59 ZC2HC1C LRSAM1 ALDH16A1 CFI SND1 UPK1A AKR1B10 SLC16A4 TMC4 FUS SH3GL1 KRT13 C12orf75 SF3A3 OLA1 LAMB2 SAA1 CLN5 LIPA CA1 PURA GOT2 GUSB RIDA ITGB1 PON3 HLA-B SKIC8 GPC3 NAPSA MINK1 ITIH4 PRSS2 CSNK2B PUF60 RPL34 PLCB3 USP24 CD248 MXRA8 RPL26 G3BP1 ECHDC1 HADH PLBD1 RARRES1 RAN GPLD1 HSPA8 GPX3 MYO5B BID DIRAS2 ALDH4A1 ATP6V1C1 VDAC3 DNASE1 STIP1 AARS1 CSTF3 H2AX YKT6 ARL15 RUVBL1 LTB4R C1QB GPM6A C1QC ADAM9 AKR1A1 ARL8A WDR19 RAB35 CPQ EIF3K SLC6A8 SRRM1 SUB1 AP1M1 SLC23A1 BCR DUOX2 SRSF7 EIF3I RSU1 TNFSF12-TNFSF13 DMXL2 YWHAE EZR DUOXA2 KPNA4 CAPNS1 PZP VAPA PTGR1 APOM FXR1 APOC1 RPF2 CD55 ENOPH1 KRT17 GLB1 TAOK2 ARPC1B MCM7 ITCH KCNF1 FABP5 ASL PHGDH CETP DCTN2 GHITM CAT SLC2A3 PFDN4 HNRNPA2B1 PRPS2 SCRN1 MUC1 HPCAL1 BROX HSPA12A LRP1 SLC39A2 TSG101 PLAU PSMC3 HLA-DQA2 SERPINA1 THAP4 MTM1 AHSG TOLLIP HP PICALM PGM2 BCAM EIF4A3 ACTR3 STAT1 PRG4 ALOX15B KRT8 CC2D1A TBCD FBLN7 AKR7A2 RRAS2 SYNGR1 ALOX12B CFL2 C4B STAT5A HBD SMS CRYAB ATP11A TSNAX EPHA5 CYB5B KRT6A RPL14 OSTM1 CTSH CD84 INPP5E SERPINI1 RPL17-C18orf32 ISYNA1 SRC CCT4 TM7SF3 IGFBP7 NOS2 APOBR RAB2A SRPRB CSPG4 RPN1 HOMER1 UPK2 PLAUR SCIN B2M CKMT1A ATP6V1B2 PSMA6 PAH RPL35 MUC5B VMO1 LRPPRC TPM4 ACTR1B AK2 FLG2 RHOG CRNN CD46 GNG2 HPR SLC6A14 PSMD6 KRT81 RIPOR1 ACTL6A PGM1 PRTN3 CACNA2D1 MCTS1 RBMX RAB32 DDX39B GLA ARF5 TPI1 EFEMP2 ESD B4GAT1 SLC12A1 CD300LG EPS15 PBLD TSPAN9 GAPDH PSME2 STX7 MYO6 GNB1 SAA2-SAA4 TMPO PSMD14 PSMD5 ILF2 RTCB UBXN6 ALDH18A1 AHCYL1 VASN GPC1 PAFAH1B1 PRKDC COX6C SERBP1 RPS15A MOB1B HEBP1 MCM6 SPRR3 CRYBG1 MYO1C RUFY1 MED17 APRT CHMP1B GPD1L KHK MPST RBM14 RBP5 HMCN2 DPP3 EEF2 GLTP BLVRA HNRNPD CEACAM8 SEMG2 TSN RPL7A UBE2L3 SNF8 TF YWHAG CTSA LBP SBSN CUBN RMDN1 PSMD13 MAN2A1 GNAS LUM MPO SLC5A9 SLC31A1 PGK1 EHD4 RAE1 TPP1 BAIAP2 SEPTIN5 CCNY ACAA2 P2RY13 REPS1 CASP3 CLIC6 EHD1 CPNE3 FLNA TTYH3 DCXR ASAH1 DPEP1 CAMP DSC1 PYGB BAG2 GGCT FBP2 CORO7-PAM16 MAT2B NIBAN2 RPL3 PHPT1 VPS37C APEX1 CD81 RAD23B FASN SYPL1 CPN2 ATP12A GRB7 CCT6A SULT1C2 HRG CLIC4 AMBP ADSS2 EPN1 TSPO CADM4 ACSL5 TKT TARS1 PPFIA1 PARP4 LBR S100A14 F11 RPS4X FTH1 NAPG PDCD6IP PTPN13 BLMH DDX5 FAT1 RBP2 SOD3 H3C1 PROC PKN2 CRLF3 COL15A1 LANCL1 PFKM TRIP10 EIF3CL SLC35A4 SLC16A3 ECHS1 CAB39 ATP9B ANGPTL2 IDH1 HSP90B1 TRIP11 RAB5B GPRC5C ATP5F1A CYFIP2 BPNT1 IGSF8 NME1-NME2 SERPINB12 FAM3C MIEN1 FCN1 FTL GALNS CTNND1 ADAM10 SLC22A8 STXBP4 DCDC2 MICAL1 KLK3 RAB18 PRPF19 USP47 GFPT1 PPIB VPS37B TMEM9B DCD GNB2 SNRPD3 LAMA4 S100A11 AP1B1 ACLY MBTPS1 MTHFD2 PTMA PLSCR3 CDH6 PDIA6 MAP2K1 NCF4 GAPDHS SYN1 APOE RBP4 PCNA AP3B1 C9 ABCD4 RNASET2 SCRN2 PLA2G7 HNRNPC EVPL DIP2C UPK3A CLEC3B KIF3A DSTN KPLCE ABHD14B CFH NUTF2 PTPN23 CAPN1 ATXN1 CYSTM1 OLFM4 RPS13 RPL27 PLSCR4 C6 IER3IP1 MEAF6 CA4 FGG TMED10 ADH1C COPA PLEKHF2 CLU TMC5 EIF2S3 EIF4A2 USP5 KPNA3 COPS6 HINT3 H1-3 SERPINA3 FBLN2 CNOT12 NAT1 F13A1 ITGA6 IQGAP2 HSPA1B SV2B
